Source: Rummagene, which extracts columns of genes from supplementary tables. Genes are given as human symbols even where the study used another organism, and not in the table's order.

Genes (2322): ABCA1, ABCB10, ABCD2, ABCE1, ABCF1, ABHD3, ABLIM1, ABRACL, ABTB2, ABTB3, ACACA, ACAD9, ACBD6, ACER3, ACP1, ACP5, ACP7, ACSBG2, ACTB, ACTR3, ACVR2A, ADAM10, ADAM23, ADAMTS3, ADCY7, ADCY9, ADD1, ADD3, ADGRA3, ADGRG1, ADGRG6, ADNP, ADRB1, ADSS1, AEBP2, AFDN, AFF2, AFF4, AFG2B, AFTPH, AGAP1, AGFG1, AGGF1, AGL, AGPAT3, AGPAT5, AHCTF1, AHCY, AHNAK, AIG1, AIMP2, AK2, AKAP8, AKAP9, AKIRIN2, AKT1, AKT3, ALAS1, ALCAM, ALDH3A2, ALG6, ALOX5AP, AMMECR1, AMMECR1L, ANAPC16, ANKH, ANKHD1, ANKRD10, ANKRD11, ANKRD12, ANKRD17, ANKRD27, ANKRD28, ANKRD44, ANKS1A, ANO1, ANO3, ANO5, ANP32E, ANTXR2, ANXA1, ANXA2, ANXA5, ANXA7, AOAH, AP1AR, AP1M1, AP1S2, AP3B1, APAF1, APBB1IP, API5, APLP2, APPL1, APPL2, APRT, AQP3, AQR, ARAP2, ARCN1, AREG, ARF1, ARF6, ARFGEF1, ARG2, ARHGAP10, ARHGAP15, ARHGAP17, ARHGAP21, ARHGAP24, ARHGAP26, ARHGAP29, ARHGAP32, ARHGAP35, ARHGAP42, ARHGAP5, ARHGDIB, ARHGEF12, ARHGEF3, ARHGEF39, ARHGEF6, ARID1B, ARID2, ARID4A, ARID4B, ARID5A, ARID5B, ARL15, ARL2BP, ARL8B, ARL9, ARMC2, ARMC8, ARPC1A, ARPC2, ARPC3, ARPP19, ARRB2, ARRDC3, ARSB, ARVCF, ASAH1, ASAP1, ASAP2, ASB3, ASCC3, ASL, ASNS, ASPSCR1, ASS1, ASXL3, ATAD2, ATAD5, ATF3, ATF4, ATF7IP, ATG16L2, ATG2B, ATG5, ATIC, ATOSA, ATOX1, ATP11A, ATP11B, ATP1B3, ATP23, ATP2A2, ATP2A3, ATP2B1, ATP2C1, ATP5F1B, ATP5F1D, ATP5F1E, ATP5MC2, ATP5MC3, ATP5ME, ATP5MF, ATP5MG, ATP5PB, ATP5PF, ATP5PO, ATP6AP2, ATP6V0C, ATP6V1B2, ATP6V1E1, ATP6V1G1, ATP8A1, ATP9B, ATRX, ATXN1, ATXN7L1, AUH, BACH1, BACH2, BAHD1, BAMBI, BANK1, BASP1, BAZ1A, BAZ1B, BAZ2B, BBX, BCAP29, BCAS3, BCAT1, BCL11A, BCL11B, BCL6, BCOR, BDP1, BEND5, BET1, BHLHE40, BIN1, BIN2, BIRC6, BLCAP, BLMH, BLNK, BLOC1S4, BLTP1, BMAL1, BMP2K, BMPR2, BMS1, BOD1L1, BOK, BPNT1, BPTF, BRCA1, BRCA2, BRD1, BRD4, BRD9, BRIP1, BRWD1, BRWD3, BSG, BTAF1, BTBD7, BTF3, BTG1, BTG2, BTK, BZW1, C1QBP, C2CD5, CAB39, CABLES2, CALCOCO2, CALM1, CALM2, CAMK1D, CAMK2D, CAP1, CAPNS1, CAPRIN1, CAPZA1, CAPZB, CARD11, CARD9, CARHSP1, CARMIL1, CARS2, CASK, CASP8AP2, CAST, CBFA2T3, CBFB, CBLB, CBR4, CBX7, CC2D1B, CCAR1, CCDC107, CCDC186, CCDC43, CCDC6, CCDC88A, CCDC88C, CCN1, CCN2, CCND3, CCNG2, CCNI, CCNI2, CCNL1, CCNL2, CCNY, CCR4, CCT2, CCT4, CCT6A, CCT8, CD151, CD2, CD200R1, CD22, CD226, CD247, CD274, CD28, CD2AP, CD3E, CD40LG, CD44, CD5, CD55, CD6, CD68, CD74, CD79B, CD81, CD82, CD8A, CD9, CD99, CDC14A, CDC14B, CDC26, CDC27, CDC40, CDC42BPA, CDC42BPB, CDC42EP2, CDC42EP3, CDC42SE1, CDC42SE2, CDC5L, CDCA7L, CDCP1, CDK2AP2, CDK5RAP2, CDK6, CDKAL1, CDKL5, CDKN1B, CDYL2, CEBPA, CELF1, CELF2, CENPP, CEP120, CEP128, CEP170, CEP290, CEP85L, CERK, CERS2, CERS6, CERT1, CFAP20, CFAP298, CFAP97, CHCHD2, CHCHD3, CHD2, CHD3, CHD7, CHD9, CHIC2, CHM, CHMP2B, CHMP4B, CHORDC1, CHPT1, CHST13, CHST9, CHURC1, CIAO2A, CIB1, CIITA, CIRBP, CITED2, CIZ1, CKAP4, CLASP1, CLCC1, CLEC16A, CLEC17A, CLK1, CLPX, CLTA, CMIP, CMTM3, CMTM4, CNBP, CNIH1, CNN3, CNOT10, CNOT2, CNOT6, CNOT7, CNST, CNTRL, COG2, COG5, COG6, COL14A1, COP1, COPS2, COPS3, COPS7A, COPS8, COPS9, COTL1, COXFA4, CPAP, CPEB4, CPLANE1, CPNE1, CPNE8, CRAMP1, CRBN, CREBBP, CREBL2, CREBRF, CREM, CRIM1, CRLF3, CSDC2, CSF2RB, CSNK1A1, CSNK1G3, CSNK2A2, CSPP1, CSRP2, CST6, CSTA, CSTB, CSTF3, CTBP1, CTCF, CTDP1, CTDSPL, CTNNA1, CTNNAL1, CTPS2, CTR9, CTSB, CTSC, CTSD, CTSH, CTSZ, CTTN, CUL1, CUL2, CUL3, CUL5, CUX1, CWC15, CWC22, CWC27, CWF19L2, CXCR4, CXCR6, CXXC5, CYFIP1, CYLD, CYRIA, CYRIB, CYSTM1, CYTH3, CYTIP, DAAM1, DAPK1, DAPL1, DAPP1, DARS1, DAZAP1, DAZAP2, DBI, DCAF10, DCAF8, DCLRE1A, DCSTAMP, DCUN1D5, DDIT4, DDOST, DDRGK1, DDX1, DDX10, DDX21, DDX3X, DDX46, DDX5, DDX6, DEDD2, DEGS1, DEK, DENND2D, DENND3, DENND5B, DENR, DERA, DGKD, DGKQ, DGKZ, DHFR, DHRS7, DHX15, DHX29, DHX36, DIAPH2, DICER1, DIDO1, DIP2A, DIS3, DISP1, DLG1, DLGAP4, DLGAP5, DMAC2L, DMXL1, DMXL2, DNAJA2, DNAJB1, DNAJB11, DNAJB6, DNAJC10, DNAJC15, DNAJC21, DNAJC9, DNASE1L3, DNTTIP1, DNTTIP2, DOCK11, DOCK2, DOCK4, DOCK5, DOCK7, DOCK8, DOP1A, DOT1L, DPP7, DPP8, DPY19L4, DROSHA, DSTN, DSTYK, DTWD2, DTX2, DUSP1, DUSP10, DUSP5, DUSP7, DYM, DYNC1H1, DYNC1I2, DYNC1LI1, DYNC2I1, DYNLL1, DYNLT1, DYNLT3, EAPP, EBAG9, EBF1, ECI1, EEA1, EEF1A1, EEF1B2, EEF1D, EEF1E1, EEF1G, EEF2, EEPD1, EFR3A, EFR3B, EGR1, EHD1, EHD4, EIF1B, EIF2AK3, EIF2AK4, EIF2S2, EIF2S3, EIF3A, EIF3B, EIF3D, EIF3E, EIF3F, EIF3G, EIF3H, EIF3I, EIF3K, EIF3L, EIF3M, EIF4A2, EIF4B, EIF4E, EIF4EBP1, EIF4EBP2, EIF4G3, EIF5, EIF5A, EIF5A2, EIF5B, ELAVL1, ELF2, ELL, ELL2, ELMO1, ELMOD1, ELOVL5, ELP2, EMB, EMC8, EMG1, EML4, EMP1, EMP3, ENAH, ENO1, ENPP1, EP300, EP400, EPB41, EPB41L2, EPC1, EPC2, EPRS1, EPS15, EPS15L1, ERCC5, ERCC8, EREG, ERG, ERLEC1, ERO1A, ERRFI1, ESCO1, ESYT2, ETAA1, ETNK1, ETS1, ETS2, ETV6, EVI5, EVL, EXO5, EXOC1, EXOC2, EXOC6B, EXOSC1, EXT1, F10, F11R, F13A1, F2R, F5, FAF1, FAM107B, FAM110B, FAM120A, FAM135A, FAM162A, FAM168B, FAM177A1, FAM219B, FAM3A, FAM3C, FAM53A, FAM76B, FAM91A1, FAR2, FAS, FASN, FAU, FBXL20, FBXL5, FBXO11, FBXO22, FBXO33, FBXO42, FBXW11, FBXW4, FBXW7, FER, FERMT3, FGD3, FGD4, FGFR1OP2, FGL2, FHIP1A, FHIT, FHL3, FIP1L1, FKBP11, FKBP4, FKBP5, FLI1, FLNB, FLT3, FMR1, FNBP1, FNDC3A, FNIP1, FNIP2, FOCAD, FOS, FOSL2, FOXK2, FOXN3, FOXO1, FOXO3, FOXP1, FRMD4B, FRY, FRYL, FTO, FUBP1, FUBP3, FUNDC1, FUS, FUT7, FUT8, FXR1, FYB1, FYN, G3BP1, G3BP2, G6PD, GAB1, GAB2, GAB3, GABARAP, GABARAPL1, GABPA, GAK, GALM, GALNT1, GALNT12, GALNT2, GAPDH, GAPDHS, GATA3, GBE1, GCC2, GCH1, GCLM, GCNT7, GDI2, GDPD1, GFI1, GFM1, GFOD1, GGNBP2, GHITM, GIGYF2, GINM1, GIT2, GLCCI1, GLCE, GLIPR2, GLRX, GLRX3, GLS, GMFG, GMIP, GMPS, GNA13, GNAI3, GNAL, GNB1, GNB2, GNB4, GNE, GNL3, GNPTAB, GNS, GOLGA4, GOLM1, GOLPH3, GOT1, GOT2, GPATCH2, GPATCH8, GPBP1, GPCPD1, GPD2, GPHN, GPI, GPR137B, GPR146, GPR155, GPR174, GPR18, GPX1, GPX3, GPX4, GRAMD4, GRAP, GRAP2, GRB10, GRB2, GREB1L, GRK4, GRK5, GSE1, GSK3B, GSN, GSR, GSTO1, GSTP1, GTF2E2, GUF1, GXYLT1, GYPC, HACD4, HAT1, HBS1L, HCK, HCLS1, HDAC2, HDAC9, HDDC2, HDGFL3, HDLBP, HEATR5A, HEATR5B, HECTD1, HELLS, HELQ, HELZ, HEMGN, HERC1, HERC2, HERC4, HGSNAT, HHEX, HIBCH, HIF1A, HIGD1A, HINT1, HIPK1, HIPK2, HIVEP1, HIVEP2, HIVEP3, HLCS, HLTF, HLX, HMGB1, HMGB2, HMGN1, HMGN2, HNMT, HNRNPA1, HNRNPAB, HNRNPD, HNRNPDL, HNRNPH1, HNRNPH3, HNRNPK, HNRNPLL, HNRNPU, HNRNPUL2, HOOK3, HP1BP3, HPSE, HRAS, HS2ST1, HSD17B14, HSP90AA1, HSP90AB1, HSP90B1, HSPA2, HSPA4, HSPA5, HSPA8, HSPD1, HTR2A, HTT, HVCN1, HYCC2, HYPK, IARS1, ICE1, ICOSLG, ID2, ID3, IDE, IDS, IFFO1, IFFO2, IFI30, IFNGR1, IFNGR2, IFT88, IGF1R, IGF2BP3, IGF2R, IKZF1, IKZF2, IKZF3, IL13RA1, IL16, IL20RA, IL31RA, IL4R, IL6ST, IL7R, ILKAP, IMMP2L, IMMT, INF2, ING3, ING4, ING5, INIP, INPP4A, INPP5A, INPP5D, INTS7, INTS8, IP6K2, IPCEF1, IPO11, IPO5, IPO7, IPO8, IPO9, IRAK2, IRAK4, IREB2, IRF2, IRF4, IRF8, IRS4, ITFG1, ITGA1, ITGA2, ITGA4, ITGA6, ITGAL, ITGAV, ITGB1, ITGB2, ITK, ITM2A, ITM2B, ITPK1, ITPKA, ITPKB, ITPR1, ITPR2, ITPR3, ITPRID2, ITSN2, IVNS1ABP, IWS1, IZUMO4, JADE1, JADE2, JAK1, JAK2, JARID2, JAZF1, JCHAIN, JMJD1C, JMY, JOSD2, JPH1, JPT1, JUNB, KANSL1, KAT2B, KAT6B, KBTBD11, KBTBD2, KCNAB2, KCNK5, KCNQ1, KCNQ5, KCTD12, KDM2B, KDM3A, KDM4B, KDM4C, KDM5A, KDM6A, KDM7A, KHDRBS1, KIAA0040, KIAA0513, KIAA1143, KIAA1671, KIDINS220, KIF13B, KIF16B, KIF5B, KLF12, KLF2, KLF3, KLF5, KLF6, KLF7, KLHDC2, KLHL13, KLHL15, KLHL36, KLHL6, KMT2A, KMT2C, KMT2E, KPNB1, KTN1, KYNU, LAMA5, LAMC1, LAMP2, LAMP3, LAMTOR2, LAMTOR5, LAPTM4A, LAPTM5, LARGE1, LARP1B, LATS1, LATS2, LBH, LBR, LCK, LCLAT1, LCORL, LCP1, LCP2, LDHA, LDHB, LDLRAD4, LEF1, LETM1, LFNG, LGALS1, LGALS3, LGALS4, LGMN, LIMD1, LIMD2, LIMS1, LIPA, LMAN1, LMAN2, LMBR1, LMBRD1, LMNA, LMO2, LMO4, LNPK, LONRF3, LPAR1, LPCAT1, LPGAT1, LPP, LPXN, LRBA, LRMDA, LRRC2, LRRC8D, LRRCC1, LRRFIP1, LRRK1, LRRK2, LRRN3, LSM11, LSM2, LSM6, LSP1, LUC7L3, LUZP1, LYN, LYRM2, LYSMD2, LYST, LYVE1, MACO1, MAD1L1, MAF, MAGT1, MALT1, MAML3, MAN1A1, MAN2A1, MAP1LC3B, MAP2K2, MAP2K5, MAP3K1, MAP3K15, MAP3K3, MAP3K4, MAP3K5, MAP3K6, MAP3K7, MAP4K3, MAP4K4, MAP4K5, MAP7D3, MAPK11, MAPK14, MAPK6, MAPKAP1, MAPRE2, MAPT, MARCHF6, MARCHF7, MARCKSL1, MARF1, MARK2, MARK3, MAST2, MATR3, MBD5, MBNL1, MBNL3, MBOAT1, MBP, MBTD1, MBTPS2, MCL1, MCM3AP, MCTP1, MCTP2, MCTS1, MCU, MCUB, MDFIC, MDH1, MDN1, MED12L, MED17, MED28, MEF2A, MEF2C, MEIS1, METAP1, METAP2, METRNL, METTL24, MFSD12, MFSD2A, MFSD2B, MFSD6, MGAT2, MGAT4A, MGAT4B, MGAT5, MGST1, MGST3, MIA2, MIB1, MICAL3, MICU2, MIER1, MINDY2, MIPEP, MKNK1, MKNK2, MLH1, MLLT6, MMD, MME, MMRN1, MNAT1, MOB1A, MOB2, MOGAT1, MORC3, MORF4L1, MOSPD1, MOSPD2, MPC2, MPDZ, MPEG1, MPHOSPH6, MPHOSPH8, MPPED2, MPRIP, MRE11, MRI1, MRPL12, MRPL2, MRPL43, MRPL49, MRPL54, MRPL9, MRPS16, MRPS34, MRPS5, MRPS6, MRPS9, MRTFA, MSI2, MSN, MSRB3, MTA3, MTCL1, MTFP1, MTHFD1L, MTHFD2, MTM1, MTMR1, MTREX, MTSS1, MTX2, MVD, MXD4, MYADM, MYCBP2, MYCT1, MYD88, MYH9, MYLK, MYO1D, MYO1E, MYO5A, MYO9A, MYO9B, MYOF, N4BP1, N4BP2, N4BP2L2, NAA15, NAA16, NAA35, NAA50, NAAA, NACA, NACC2, NADK, NAF1, NAMPT, NAP1L1, NAP1L4, NAPEPLD, NARS1, NASP, NBEAL2, NCF1, NCK2, NCOA1, NCOA2, NCOA3, NCOR1, NDFIP1, NDRG1, NDUFA1, NDUFA10, NDUFA11, NDUFA12, NDUFA3, NDUFA7, NDUFAF4, NDUFB6, NDUFB8, NDUFB9, NDUFC2, NDUFS8, NDUFV2, NDUFV3, NEDD4, NEDD4L, NEK6, NEK7, NF1, NFATC1, NFATC2, NFATC3, NFE2L2, NFIA, NFIL3, NFKB1, NFKBIA, NFKBIZ, NFXL1, NHERF1, NIBAN1, NIBAN3, NIPA2, NIPBL, NOC2L, NOL10, NOL11, NOL4L, NONO, NOP10, NOP14, NOP16, NOP56, NOP58, NOTCH1, NPC1, NPC2, NPM1, NPTN, NR3C1, NR3C2, NRDC, NRK, NRP1, NRP2, NRROS, NSA2, NSD2, NSD3, NSMAF, NSRP1, NT5DC2, NT5M, NTN4, NUB1, NUBPL, NUCKS1, NUCLEOLIN, NUDT16L1, NUDT7, NUDT9, NUFIP2, NUMB, NUP153, NUP155, NUP210, NUP214, NUP50, NUP58, NUP93, NXN, OAZ1, ODC1, OFD1, OGT, OLA1, OPHN1, OPTN, ORMDL1, OSBPL3, OSBPL8, OSBPL9, OSTF1, OTULINL, OXR1, P2RY1, P4HB, PA2G4, PABPC1, PABPC1L, PACS1, PAK2, PALS1, PAM, PAN3, PAPOLA, PARN, PARP1, PARP8, PARP9, PARVB, PARVG, PAX5, PAXBP1, PBX1, PC, PCBP2, PCCA, PCF11, PCM1, PCMTD1, PCNP, PCNT, PCNX1, PDCD4, PDCD7, PDE10A, PDE1C, PDE3B, PDE4D, PDE7B, PDIA3, PDIA4, PDK4, PDLIM5, PDRG1, PDS5A, PDS5B, PECAM1, PELI2, PFDN1, PFDN5, PFKFB4, PFKP, PFN1, PFN2, PGD, PGK1, PGLS, PGM2, PGM2L1, PHB2, PHF1, PHF14, PHF20, PHF20L1, PHF21A, PHF3, PHIP, PHLPP1, PHTF2, PHYHD1, PIAS2, PIBF1, PICALM, PID1, PIGF, PIK3AP1, PIK3CB, PIK3CD, PIK3CG, PIK3R1, PIK3R5, PIM1, PIM3, PIN4, PIP4K2A, PIP5K1B, PITPNM2, PKM, PKN2, PLBD1, PLCB3, PLCG1, PLCG2, PLCL1, PLCL2, PLD4, PLEK, PLEKHA1, PLEKHA2, PLEKHA5, PLEKHG1, PLEKHO1, PLEKHO2, PLIN2, PLK3, PLPP1, PLXNA2, PLXNB2, PLXNC1, PLXND1, PMP22, PMPCB, PMS1, PNISR, PNN, PNO1, PNPLA8, PNPT1, PNRC2, POC1A, POGZ, POLD4, POLR1F, POU2AF1, POU2F1, PPARG, PPARGC1A, PPDPF, PPEF2, PPFIA1, PPIA, PPIB, PPIF, PPIG, PPIL4, PPIP5K2, PPM1A, PPM1E, PPM1G, PPM1K, PPP1CA, PPP1R12A, PPP1R16B, PPP1R18, PPP1R9A, PPP2CA, PPP2R5A, PPP2R5C, PPP3CA, PPP3CB, PPP3CC, PPP3R1, PPP4R3A, PPP4R3B, PRAG1, PRDM1, PRDX1, PRDX4, PRDX5, PRELID1, PREX1, PRKACB, PRKAR1B, PRKCA, PRKCB, PRKCD, PRKCE, PRKCH, PRKCQ, PRKCZ, PRKD3, PRKDC, PRKRA, PRKX, PRP4K, PRPF38B, PRPF4, PRPS2, PRR5, PRR5L, PRRC2B, PRRC2C, PRXL2A, PSENEN, PSIP1, PSMA1, PSMA5, PSMA7, PSMB2, PSMB6, PSMC3IP, PSMC4, PSMD14, PSMD3, PSMD4, PSMD6, PSME4, PSMG4, PSTPIP1, PTBP1, PTBP2, PTCD3, PTGER4, PTGS2, PTH1R, PTK2, PTK2B, PTMA, PTMS, PTP4A2, PTP4A3, PTPN1, PTPN12, PTPN2, PTPN22, PTPN4, PTPN6, PTPRA, PTPRC, PTPRCAP, PTPRE, PTPRJ, PTTG1IP, PUM1, PUM2, PUM3, PXDC1, QKI, QRICH1, QTMAN, RAB11A, RAB11FIP2, RAB11FIP3, RAB11FIP4, RAB1A, RAB20, RAB27A, RAB29, RAB43, RAB5A, RAB5IF, RAB7B, RABEP1, RABGAP1L, RABL6, RACK1, RAD50, RAD52, RAI14, RALGAPA1, RALGDS, RALGPS1, RALGPS2, RANBP17, RANBP9, RAP1A, RAP1B, RAP1GAP2, RAP2B, RAPGEF1, RAPGEF2, RAPGEF6, RASA1, RASA2, RASA3, RASAL2, RASGEF1A, RASGEF1B, RASGRP1, RASGRP2, RASGRP3, RASSF2, RASSF5, RB1CC1, RBBP6, RBBP7, RBFA, RBM25, RBM26, RBM33, RBM34, RBM39, RBM47, RBM8A, RBMS1, RBPJ, RBPMS2, RC3H1, RCAN3, RDM1, REL, RELCH, REPS1, RERE, RESF1, REV1, REV3L, REXO1, REXO2, RFC1, RFTN1, RFX7, RGL1, RGS1, RGS10, RGS18, RGS2, RGS3, RHEB, RHOA, RHOG, RHOH, RHOT1, RICTOR, RIF1, RIN2, RIN3, RIOK2, RIOK3, RIPOR2, RIT1, RLF, RMND5A, RNASEK, RNASET2, RNF11, RNF111, RNF130, RNF145, RNF152, RNF19A, RNF19B, RNF38, RNF6, RNGTT, RNH1, RNMT, RNPS1, ROCK1, ROCK2, RORA, RP2, RPA1, RPAP3, RPIA, RPLP0, RPLP1, RPLP2, RPSA, RPTOR, RRAS2, RREB1, RRN3, RRP1B, RSBN1L, RSF1, RSL1D1, RSL24D1, RSRC2, RSU1, RTF1, RTN4, RUFY3, RUNX1, RUNX1T1, RUNX2, RUNX3, RWDD1, RXRA, RYBP, S100A10, SAMD8, SAMSN1, SAP18, SAP30BP, SAT1, SATB1, SBDS, SBF2, SBNO1, SCAF11, SCAF4, SCAF8, SCAMP1, SCAPER, SCARB2, SCFD1, SCLT1, SCPEP1, SDC4, SDCBP, SDF4, SEC11C, SEC14L1, SEC23B, SEC61A1, SEC61G, SEC62, SEC63, SECISBP2, SECISBP2L, SEL1L, SELE, SELENOF, SELENOH, SELENOK, SELENOT, SELPLG, SEMA4A, SEMA4F, SENP5, SENP6, SEPTIN6, SEPTIN7, SEPTIN9, SERBP1, SERINC2, SERPINE2, SERPINI1, SERTAD2, SESN1, SET, SETBP1, SETD2, SETX, SF3A1, SF3A2, SF3B1, SF3B5, SFMBT1, SFSWAP, SFXN1, SGMS1, SGTB, SH3BGRL, SH3BP2, SH3BP5, SH3GLB1, SH3KBP1, SH3TC2, SHC4, SHISA5, SHOC2, SHPRH, SHROOM2, SIAH2, SIK2, SINHCAF, SIPA1L2, SIRAL1, SKAP1, SKAP2, SKIC3, SKIC8, SKP1, SLA, SLC10A7, SLC12A2, SLC15A4, SLC16A6, SLC18A2, SLC22A5, SLC25A13, SLC25A17, SLC25A25, SLC25A29, SLC25A3, SLC25A36, SLC25A5, SLC25A6, SLC26A4, SLC2A9, SLC35E3, SLC35F5, SLC37A1, SLC38A1, SLC38A2, SLC38A6, SLC3A2, SLC40A1, SLC41A2, SLC44A1, SLC4A11, SLC4A7, SLC6A6, SLC7A5, SLC9A7, SLF1, SLF2, SLK, SLMAP, SLTM, SLU7, SMAD2, SMAD7, SMAP1, SMAP2, SMARCA1, SMARCA4, SMARCAD1, SMARCC1, SMARCE1, SMC3, SMC4, SMC5, SMC6, SMCHD1, SMG1, SMIM14, SMIM15, SMIM22, SMOX, SMTNL2, SMURF2, SMYD3, SNAP23, SNAP29, SNF8, SNRK, SNRNP25, SNRPA1, SNRPB, SNRPC, SNRPF, SNTB1, SNX13, SNX18, SNX25, SNX29, SNX4, SNX6, SNX7, SNX9, SOCS1, SOD1, SOD2, SON, SORBS3, SORL1, SOS2, SP3, SP4, SPAST, SPATS2L, SPCS1, SPCS3, SPECC1, SPECC1L, SPEN, SPI1, SPOCK2, SPOP, SPPL2A, SPRED1, SPSB1, SPTBN1, SQOR, SQSTM1, SRBD1, SREK1, SRFBP1, SRGAP2, SRGAP3, SRGN, SRM, SRP19, SRPK1, SRRM1, SRSF2, SSB, SSBP3, SSH3, SSR2, SSR3, ST13, ST3GAL1, ST3GAL6, ST6GAL1, ST8SIA4, STAG1, STAG2, STAM2, STAMBPL1, STARD3NL, STARD9, STAT4, STAU1, STEAP4, STIM1, STIM2, STK10, STK17A, STK38L, STK39, STK4, STK40, STMN1, STOM, STRAP, STRBP, STRN, STRN3, STT3B, STX11, STX7, STXBP3, STXBP5, SUCO, SUDS3, SUGT1, SUMO2, SUPT20H, SUSD1, SUSD3, SUSD6, SUZ12, SVIL, SWAP70, SYAP1, SYK, SYNE3, SYNGR2, SYNGR3, SYNJ1, SYT1, SYTL2, SYTL3, TAB2, TACC3, TAF1, TAF2, TAF3, TAF7L, TAGLN2, TAL1, TALDO1, TANC2, TAOK1, TAPT1, TAX1BP1, TBC1D1, TBC1D14, TBC1D15, TBC1D24, TBC1D2B, TBC1D4, TBCA, TBCD, TBCK, TBL1XR1, TBXAS1, TCERG1, TCF12, TCF20, TCF4, TCF7, TCF7L2, TCP1, TDRD3, TEC, TENT5C, TES, TESC, TESK2, TESPA1, TET1, TET2, TEX264, TFB2M, TFDP1, TFDP2, TFPI, TFRC, TGFBI, TGFBR1, TGFBR2, TGFBR3, TGIF1, THBS1, THEMIS, THOC1, THOC2, THRAP3, THUMPD3, THY1, TIAL1, TIAM1, TICAM2, TIMM8B, TIMP3, TJP1, TJP2, TKT, TLE1, TLE3, TLE4, TLE5, TM2D1, TM9SF3, TMCC3, TMCO1, TMED10, TMEM106B, TMEM123, TMEM126A, TMEM131, TMEM131L, TMEM135, TMEM181, TMEM183A, TMEM203, TMEM219, TMEM230, TMEM245, TMEM258, TMEM263, TMEM273, TMEM40, TMEM59, TMEM62, TMEM64, TMEM87A, TMEM9B, TMF1, TMPO, TMSB15B, TMSB4X, TMX3, TNFAIP3, TNFAIP8, TNFRSF13C, TNFRSF1B, TNFSF15, TNIK, TNIP3, TNPO1, TNPO3, TNRC6B, TNRC6C, TNS3, TOB1, TOB2, TOMM20, TOP1, TOX, TOX2, TPD52, TPD52L2, TPH1, TPI1, TPK1, TPM1, TPM3, TPP2, TPPP, TPR, TPT1, TRA2A, TRABD, TRAF1, TRAF3, TRAF3IP3, TRAF5, TRAK1, TRANK1, TRAPPC12, TRAPPC13, TRAPPC8, TRAPPC9, TREML1, TRERF1, TRIB1, TRIM2, TRIM23, TRIM24, TRIM36, TRIM8, TRIO, TRIP12, TRMT44, TRMT6, TRPC3, TRPS1, TRRAP, TSC22D1, TSHZ1, TSHZ2, TSKU, TSLIG3B, TSN, TSPAN5, TSPAN7, TSPO, TTC1, TTC27, TTC3, TTC39A, TTC7A, TTF1, TTYH3, TUBA1C, TUBB1, TUBB4A, TUBB6, TUBGCP3, TUT4, TXLNG, TXNIP, TXNRD1, TXNRD3, TYROBP, U2SURP, UAP1, UBA2, UBA52, UBA6, UBAP2, UBASH3A, UBASH3B, UBB, UBC, UBE2E3, UBE2F, UBE2H, UBE2O, UBE2Q2, UBE2W, UBE3A, UBE3C, UBE3D, UBL3, UBL4A, UBN2, UBP1, UBR1, UBR2, UBR3, UBTD2, UBXN2A, UBXN4, UCHL5, UFM1, UGCG, UGP2, ULK2, UNC13D, UNKL, UPF1, UPF2, UPF3B, UPP1, URI1, URM1, USO1, USP1, USP10, USP14, USP15, USP22, USP24, USP25, USP28, USP3, USP32, USP33, USP34, USP45, USP46, USP48, USP53, USP54, USP6NL, USP9X, USPL1, UST, UTP6, UTRN, VAV2, VAV3, VCF1, VCL, VDAC1, VDAC2, VEGFC, VIM, VMP1, VPS13A, VPS13B, VPS13C, VPS13D, VPS28, VPS50, VRK1, VSIR, VTA1, WAC, WAPL, WBP1L, WDFY2, WDFY4, WDR11, WDR20, WDR26, WDR36, WDR37, WDR43, WDR44, WDR48, WDR5, WDR7, WDR70, WDR75, WDR83OS, WDR89, WDSUB1, WIPF1, WIPI2, WNK1, WSB1, XIAP, XIRP2, XPA, XPO1, XRN2, XYLT1, YARS1, YBEY, YBX1, YBX3, YEATS2, YEATS4, YLPM1, YME1L1, YPEL2, YTHDC1, YTHDF1, YTHDF3, YWHAB, YWHAQ, ZBTB16, ZBTB20, ZBTB38, ZBTB44, ZBTB46, ZBTB7A, ZC3H12B, ZC3H6, ZC3H7A, ZDHHC14, ZDHHC17, ZDHHC3, ZEB1, ZEB2, ZFAND6, ZFAT, ZFC3H1, ZFP36L1, ZFYVE26, ZHX2, ZHX3, ZMIZ1, ZMYND11, ZMYND8, ZNF143, ZNF207, ZNF217, ZNF280D, ZNF292, ZNF318, ZNF326, ZNF362, ZNF395, ZNF407, ZNF638, ZNF644, ZNF652, ZNF654, ZNF706, ZNF800, ZNF831, ZRANB2, ZSWIM6, ZXDC, ZYX, ZZZ3
Column: 12864_2024_11030_MOESM5_ESM.xlsx-Chinese_softshell_turtle-gene

Paper: PMC11613757 (part 2 of 9)
